Paper: PMC11348475
Source: Rummagene, which extracts columns of genes from supplementary tables. Genes are given as human symbols even where the study used another organism, and not in the table's order.

Column: PRA-19-516.nxml-Table_1-Upstream_Regulator
Genes (8): MAPK1, TREM1, VEGFA, CTSG, TNF, ERBB2, ESR2, IKBKB

Column: PRA-19-516.nxml-Table_2-Genes
Genes (7): DMD, LAMB3, UTRN, LAMA4, LAMA3, ITGA1, PAK2
